Paper: PMC9761225
Gene lists read by software from the paper's tables and supplementary files (Rummagene). Names were converted to human gene symbols, whatever the organism studied; row order is not kept.

Column: sj-xlsx-1-asn-10.1177_17590914221145105.xlsx-Sheet1-Unnamed_0
Caption: sj-xlsx-1-asn-10.1177_17590914221145105 - Supplemental material for Comparing the Characteristics of Microglia Preparations Generated Using Different Human iPSC-Based Differentiation Methods to Model Neurodegenerative Diseases  Click here for additional data file
Genes (297): OBI1, CCDC30, SV2A, CDH8, CADM2, KIF5A, LRRC7, SLC8A2, MED19, GLCCI1, RGS6, SCN2B, GNAO1, BEX5, CYRIA, GFOD1, HTR2A, AFDN, ITSN1, NOVA1, CACNA1C, SRSF8, UNC80, SCN3A, SLC39A10, NXPE3, PHACTR1, SLITRK4, KIFAP3, FBXL16, PDE4A, ZYG11B, ZMYND8, ATCAY, TCEAL2, RBFOX1, ZBTB44, CAMTA1, UBR4, ELMOD3, ADGRB3, AGAP2, ACAP3, CDH2, KALRN, CACNG8, OMG, CHN1, PCDH10, STX1A, ORAI2, CHRM3, SBK1, DMWD, BTRC, DPP6, CELF4, ANK3, RCN2, RAPGEFL1, CAMK4, HERC1, PDZD4, LRRN3, SOX5, ARHGEF4, KCNQ5, LRATD1, LMBRD2, CACNG2, USP8, CHRFAM7A, SCAI, PRICKLE1, MXD4, MIB1, RHOBTB2, RAB11FIP4, ROBO2, SLC8A1, ZNF385D, GPR37L1, PDS5B, FBXL17, CAMK2G, MOSMO, RYR2, EIF4G3, KIF3A, MAST3, PTGR3, KCTD16, NR1D1, BRINP1, DLGAP3, PRRT2, KIF21A, PLCB1, BCL11A, RTL5, DGKH, FGF12, PLEKHA1, SYT5, PTBP2, XKR4, AAK1, PAK5, AUTS2, ARHGAP32, DBP, PRR36, INTU, PCDH7, ATXN7L3, ILDR2, PTPRT, SLC6A1, CADM3, RGS7BP, SLC4A8, RORB, DENND5B, NLGN1, TECPR1, GPAM, SUDS3, DLGAP2, NEUROD2, MCTP1, KIFC2, TRIM26, NCOA1, RBSN, ZNF318, OLFM3, PAK3, SCN2A, LRRC4B, CNKSR2, STXBP5, ADCY1, RAPGEF2, DGKI, TENM1, EFNA5, MAP9, LNPEP, HECTD1, PPP3CA, NALF1, FAM171A2, HS6ST3, BAIAP2, TENM2, KBTBD6, PDE7B, CACNA1A, B3GALT2, LINGO1, HOOK2, PDP2, SYT7, MYT1L, NQO2, EPHB6, RBFOX2, ARVCF, CPNE5, MYO5A, GARNL3, GRIN2B, CCDC136, ERBB4, TSPAN5, SERTAD4, IPCEF1, PRR12, CAMK1D, BRSK1, SLC6A17, NEGR1, EPHA4, SHISA4, ZNF711, RIMS2, ERC1, CAMSAP2, TRAK1, TTL, AGAP1, PKD1, SRPK2, GRAMD1A, NPTX1, ERC2, NINL, KANSL1, UNC13A, CELF5, SRGAP3, ADGRL1, FBXO33, NNAT, CAMK2B, PALM2AKAP2, DPF1, LDB2, SYN1, TCHP, KSR2, HECW2, MEIS2, ZNF25, C12orf43, GRIK5, FBXO41, CSMD2, OLFM1, TRPM3, NLGN4X, SRRM3, CXCL14, NRXN2, ENC1, NRXN1, AP3D1, GDA, PELP1, LRRTM3, SIDT1, RUNDC3A, C1orf115, HLF, PPP1R9A, ARPP21, SART3, CHD5, CXXC4, HPCA, DUSP8, SYNE1, EPS15L1, SORBS2, HPSE2, SOCS7, TRMT10C, TSR2, ZC3H8, KIAA1549, AJAP1, HOMER1, PAIP2B, SFRP1, WASF3, SCN3B, LZTS3, ITSN2, GRIN2A, TTBK2, KCNB1, PPME1, ASRGL1, CIT, KCNJ6, MECP2, FRMPD4, FGFR1, GOPC, MAP2, SEMA6B, GPR22, STIM2, GRIA2, ITPR1, CPLX2, NBEA, CCK, SRRM4, PUM1, RABL6, EVI5L, TIAM1, SSX2IP, SHC3, SNCB, TMEM181, MYO10, ST8SIA3, GABRB1, CNIH2, GPHN, RNF157, NEURL1, MYH10, TCAF1, USP33
